Paper: PMC10247794
Gene lists read by software from the paper's tables and supplementary files (Rummagene). Names were converted to human gene symbols, whatever the organism studied; row order is not kept.

Column: 41467_2023_39055_MOESM3_ESM.xlsx-Figure_5B-Stages
Genes (5): CCNJ, CHFR, F12, GRID2IP, VASH2
